Gene lists read by software from the paper's tables and supplementary files (Rummagene). Names were converted to human gene symbols, whatever the organism studied; row order is not kept.

Genes (16): NF2 TGFB1 SFN SLC2A1 PABPC1 PSMD11 NR2F2 RPS6KA3 SHMT1 UGCG S1PR2 PDE3A SF3B3 METAP1 RAF1 PPP1CA
Column: 12031_2021_1911_MOESM15_ESM.xlsx-dgidb_export_2021-08-19_1-search_term; 12031_2021_1911_MOESM15_ESM.xlsx-dgidb_export_2021-08-19_1-match_term; 12031_2021_1911_MOESM15_ESM.xlsx-dgidb_export_2021-08-19_1-gene
Caption: have two targets in the set of DEMGs in the miRNA-DEMG network (Supplementary File **S12**)  Supplementary file15 (XLSX 17 KB)

Genes (2476): RAP1B ANKRD49 ELP2 DCAF15 MAT2A EIF2AK3 BPTF ZER1 ABCA5 TFDP2 SH3GL1 WLS S100A4 SYNPO2L TM9SF3 CTSA POLR3G NFIX KANSL3 UBE2S TOPBP1 DNPEP SLC30A1 SERPINB2 LRP3 HSP90B1 PRDM12 CBX2 RMND1 SPPL2A TMUB1 FBXL20 PSMC4 RCC1 RRP1B CHD4 ADARB1 NFIA SOX4 DVL1 TMEM170A ATE1 ADAM10 TRIP12 HSD17B12 A2M GTF3A VAV3 OXTR S100PBP PCBP2 TNRC6C KLF9 GNPTAB POLR2M SLC11A2 LRRC41 GABRB3 SON DEGS1 ETV3 HMGCS1 ATRNL1 BAG4 CLK1 CEP152 SHC1 WIPF1 NCEH1 AKAP1 PLXNC1 KAT7 CCDC77 FBN2 SEMA6B REG3A STX3 CCDC68 CLCN6 RAB32 PCDH9 HM13 PRR13 PRPF38A SGMS2 PHF21A BMP3 PDYN SH2B1 GNA11 ST3GAL5 CALR SFR1 APOC3 FAM168A MMS22L NOVA2 METAP1 PARP2 XKR4 PIGX PACS2 RPF2 AMPH SYT2 GNL3L APAF1 VEZT MAPK8IP3 UGGT1 UGDH BRPF1 CAB39 ABCF3 OLAH DDIAS RRP1 PIM3 ERGIC2 MPDZ SCNM1 RPRM GRID1 PCGF2 TIFA PLXND1 KTI12 MAGIX ARFGEF2 GLCCI1 FBXL18 CNOT6 SNX27 TSC22D3 PDF RBM22 NRXN3 YIPF4 RYR3 COL7A1 HS6ST1 SLC22A23 COMMD9 MTFR1 KMT2E SYNCRIP XPO6 FRYL GPR176 DCTN5 CCNL2 FMNL3 OFD1 GNAS UBN2 MLH1 EME2 POLR3F HAS2 LRPAP1 FKBP5 ANGEL1 WEE1 SLC35E3 GNAQ EWSR1 THAP3 GAPDH SLC2A1 GNS VPS37A ATP1B3 FADS1 DUSP6 NDUFA7 NACC1 AJAP1 SLC25A3 BAZ2A ANKFY1 SRF SEC22B PGRMC1 RAVER2 FAM3C KIF11 CD9 NKX6-1 SPA17 TGOLN2 NRIP2 MOGAT1 PI4K2A FOXO4 SFPQ SPTLC1 GSTM3 CNOT1 IMP4 RNF26 GTF2I RSRC1 S1PR2 FUS HEATR5A CFH JUND ALDH9A1 LRRC20 FRK LATS2 CSK CTPS1 TEFM SLC6A17 ODC1 RBM38 EGLN2 BTD INPPL1 CCDC17 BCOR PSPC1 ZC3H4 SRPX2 IFT54 RBM43 RAB12 HNRNPR PRKDC MLEC ADIPOR2 GID8 SMS SLC25A28 ICMT NASP TSN ZBTB7A PGM2L1 HIVEP2 GUCD1 P2RX3 PHKA2 GTF2E1 ETNK1 KLHL26 TRPS1 ZFAND6 SRSF11 STX6 CCBE1 PEBP1 PTPN12 GTPBP10 PNLIPRP2 YPEL4 DUSP14 RNF20 USP6NL ASCL2 PATL1 MGAT3 CHDH CHD2 SAT1 SRSF4 IDE RFFL CEMIP DENND3 CBS MYLK3 RAPH1 TLE3 KLF6 IL17RC MBOAT2 UGCG TRAPPC13 MSRB1 ZHX3 PUM2 VIT NACC2 TRPC4AP MAF HECW2 ASTN2 BTBD3 STAG1 TRIM59 ZC3H8 OPHN1 IFI27 SPPL3 PDE4DIP DUSP4 AGAP1 F2RL1 KCNC2 DLC1 NCOA4 C3 ELMO2 SSBP1 MMD TMEM138 MGAT4B SMC4 OTUD3 FSTL1 ELK4 TBC1D19 SF3B2 MIDEAS MAGT1 MLLT11 TOP2A TACC1 RBM27 PIGO VEZF1 DDRGK1 WBP2 ITPR3 RPS6KA3 SF3A1 MNT TMOD3 CTDSPL ADAMTS15 CREB1 SLC33A2 TLN1 CSNK1E EHF ITGA3 RAD18 GTF3C1 TP53INP1 CDK5RAP2 GPR107 DAAM2 TOX3 WTAP HAND2 KIFC1 RAD52 ITM2C CEP350 CASZ1 ADAMTS8 JARID2 TMCC1 DZIP1L TMPO WDR82 RBMS2 INO80 SALL2 RAB31 FLNA PHEX DTD2 GLYR1 PPM1A HS2ST1 ZNRF3 POLR1F MLLT6 PIGP WDR31 DUSP2 NUP160 SLC6A5 RPL3L TAOK2 RAB18 TMED4 HOXC8 TRAF7 UMPS OPTN CROT LMAN2 TP53 HAAO PARP1 HNRNPDL LSM8 TMEM63A MRPL51 PRPF8 RASSF5 ZBTB47 BRWD3 UBR4 WASF1 ELMOD3 SCAF4 SEC23B SETD2 UCP2 NREP DENND6B SNAPC3 B4GALT5 SLK CCL22 PEX1 KIF6 EPHB4 SDC4 TXLNA MRPL52 TPM4 NEK3 VIM DENND5A ANXA11 CMIP CNOT6L PDPK1 AQP6 THSD4 SIKE1 GLYCTK ALG14 TRAM1 SLC12A6 FBXO5 ITGA5 SLC22A3 HACE1 CYTH3 APOA5 NAA25 KDM4B EIF3H LETMD1 CINP STIP1 PPFIA4 DDA1 INSIG1 MIEF1 KHSRP TACC3 SP1 SHOC2 IL1A RCC2 HEYL PTBP2 ZFC3H1 TMBIM4 MCM8 TM9SF2 TRIM28 SRGAP2 PSMD7 NEK7 PRKD3 LIN52 CAPN15 ZMIZ2 CCDC127 NRF1 DMD HEBP2 NEMF ARF4 DCAKD HCN2 AFF1 ZMAT5 ANKRD45 HNRNPUL1 PPP1R10 TGS1 DNLZ PLEKHG2 PSMB4 KMT2C LCA5 NAGK MGAT1 PBX1 GSN MRPL39 ORMDL3 MORC4 KLHL23 GLG1 DNASE1L2 SYNJ2BP BARHL1 MAP3K14 PPP3CA CDC73 KIF13A VPS33A SLC7A11 AP2B1 ZMYM1 MAPRE3 AK3 BCL9L EBI3 DBNL HAGHL TMTC1 GDPD1 ASXL2 ERCC6L2 NUDT6 DICER1 IP6K1 TMED2 SIX3 LNX1 NEUROD1 KDM1B ARHGAP39 MTUS1 NEO1 SKIL HNRNPK ANKRD50 TMEM59 IGF1 ASB6 UBE3C TRIM16 PLAGL2 NPY4R MAN1A2 ACVR2B KLHL21 MAFF INO80E G3BP1 NEK4 AP1AR HNRNPA1 RTN4R AP5M1 OLR1 RARA HAVCR1 MLLT10 GAB1 ASB11 SPPL2B TRA2B IMMT ARID1A ZNF740 PDCD6 DOCK11 INPP5J STK11 DENND1A SLC25A33 DPF1 CDC42SE2 SCN11A SUMO1 MAP7D1 VPS35 SLC19A1 ACADSB RSPH3 HMGA1 PLEKHB2 CALM1 PLXDC1 KCNJ11 CCNY SREBF1 IMPDH2 UBA52 U2AF2 STX2 NRIP3 VANGL1 MDN1 GINM1 ZFP36L2 SLC9A1 NEK9 SLC10A3 IVNS1ABP USP33 CBLL1 CLSTN1 AZIN1 YWHAZ GATAD2B MARK4 TARDBP AASS CYP8B1 HOOK3 SEMA6C PRR12 NUCKS1 PABPC1 SRCIN1 LSM4 ZDHHC22 LDOC1 CDK18 PPM1L TMEM91 BUB3 BCKDK BAIAP2 PLA2G4A SFXN1 ONECUT2 UBE2D1 EIF4A3 ITGB1 DCAF8 GTF3C4 BANP ELAVL3 UBE2N ING4 TMEM167A ENTPD1 SUPT4H1 MAP1B GOSR1 DYRK1A RREB1 SLC67A2 CLMP GOT1L1 GATM NIP7 CHAF1A ANKRD52 MLLT3 RTN4 BCL2A1 ZBTB8A BRPF3 UBTF RBM4 MAP3K3 KTN1 ZBTB7B ANKRD13D RRAGC NUP210 SOS1 ANP32A JUN ACTR10 RINT1 MAFG ARHGAP12 HINFP PAQR7 TNRC6A AGK FIBCD1 FGFR1OP2 PITPNB TUBGCP6 LZIC AGXT2 SIGLEC10 RYK DPY19L4 PKP2 UBE2G1 MRAS PEX13 RBM15 HDLBP FAM135A ANAPC4 EDEM1 CYCS CTC1 NRG4 ARFRP1 SLC35F1 TOMM6 SSBP2 C6 TOB2 COA4 APLF SRC PNP CSNK1G1 CCNB1 STXBP2 SLC2A8 ARHGAP17 RGS19 ACOT2 NIPA2 ARHGEF12 RGP1 RBBP5 CHAC1 SV2B CCNL1 DNASE1L1 HYCC2 LMNB1 CDC14B PIGC UPF3A SNRNP25 MBNL2 CALU CYP27B1 SFXN3 TNFAIP8 SLC25A12 IPO7 H6PD LHFPL4 NTSR1 CTBP1 ATP9A AKIRIN1 GABRE CC2D1B ANP32B PTAFR BLCAP MACF1 PFN1 LIMS1 RHPN2 SAP30L EPS15L1 SESN1 ANAPC5 DYNC1I1 TMEM158 NFKBIA PPP2R5E TRIO WDR17 MRPS30 ARHGEF4 CNN3 NAA20 RIMKLA RASSF3 SPATS2 CCDC90B RC3H2 NUDT8 EP300 MYO18A SLC9A3 SOAT1 RALBP1 ARID5B MRPL44 CBLC ARIH2 SYTL4 ANPEP ZMYM2 STAG2 MPLKIP SERTAD2 MPI GNAI2 AK4 SRPRB RAP1GDS1 G6PC3 STK17B SFT2D1 TTYH3 SDF4 HECTD3 SLC1A2 CBFA2T2 ACACB CENPB KIF1B RSRC2 NLGN2 NUDT21 SCAMP3 ZFYVE16 ACIN1 BIRC5 NPEPL1 STX1A SESN3 RAN EFR3A UTP15 ANTXR1 ZBTB43 MYBL1 TAB1 ZFTRAF1 CDK9 NOL4L SLC35H1 S1PR3 OSBPL3 HCFC2 AAR2 MRPS16 GSPT1 TBC1D13 IFNAR2 ODF2 PHF5A TTC17 TMED5 NPAS3 VSTM5 SETD1B CCDC120 PDRG1 MYLK MIER3 TXNRD3 NAA40 EVI5 IREB2 GGCX RACGAP1 CACNG7 TRIM11 B4GALNT1 UBE3A PDCD4 FUNDC2 REXO2 PHB2 DSN1 KLHL12 CD3E OXNAD1 GTF2H3 POLL SZT2 HYPK BDKRB2 ZKSCAN1 ATP11A MFGE8 PANK2 CMBL MDFIC KLHL42 TRMT10B LAMP1 RNF4 B4GALT7 CDCA4 MTMR9 RAVER1 NR2F2 LIN7C STK25 RRP15 SLC12A5 SHISA5 SERPINA1 PAK1IP1 DSG2 FEM1B P4HB NECAB3 DGCR8 HOMER2 TECPR2 AP1S1 NUCB2 TGIF1 CAD INTS10 WWC1 MPZL1 CAMTA2 SMAD2 ASAP2 POLD3 BCL2L2 EMC10 RPL28 MYCBP SEC14L1 RSBN1 FBXO27 ATG9A BROX AP1B1 FKBP9 RPP25 ZBTB40 ATP6V1A RBBP6 PTBP3 RFXANK WDR70 LETM1 HDC RAB5C SLC5A6 AVPR1A LPCAT3 SETD5 CPM MSL3 MOB1B RNF213 IRGQ PROSER1 FGF5 COIL AVIL PARD6B XRCC5 ANGPTL4 EMD EIF5A ANG WDR6 SRSF7 TMEM184B CAPN1 CNIH4 MINK1 GJC1 ASPNAT ARID1B GATAD2A TOR2A EFNB1 SPECC1 DNAJB1 EIF2S2 RGMB STAT3 RAF1 ATG2A NR2F6 GRIN2B NHERF2 TNPO1 GPR75 SLC5A12 BAZ2B VGLL4 IDS ZFP36 FOLR1 SCARF1 MRPS2 TUT1 IGSF8 TNRC6B RBM6 ADCY9 PANK3 SEMA3C TMEM54 DYRK2 GABRR2 CBL PKP3 GYS1 PDP2 TSLIG3A RPP14 SYNJ1 TRABD NFX1 SLC15A1 ATP2A2 CORO1C KCNAB1 SLC38A7 MTO1 RBM28 XPO4 PLEKHG3 GLRB ME3 FOSL1 INO80D SRSF1 CCSER2 CCNG1 STX4 ZKSCAN3 LASP1 TAOK1 STEAP2 THRAP3 AATF EMC3 PHF20L1 MSANTD2 MAT1A ATRX FBRS DBT FGD5 PHLDA2 KLHL3 CD276 DMKN SPIDR SP2 GREB1L TGIF2 PCGF3 SF3A2 SYNM IBA57 SEC16A DPP8 BRD4 TEDDM1 PRKRA TIPARP AGO2 CHTF8 NLK OASL TBC1D9B DST LLPH LPP ZCCHC7 TEAD1 ZYG11B AMOTL2 WASF2 SLC4A2 TUBB4B SNX10 SOX2 PRSS22 SPRY2 WNT5A SAMD4B SBNO1 IL36R SLC7A5 YEATS2 ATP6V1F SIX5 MECP2 MSANTD4 UBA1 BTG1 HNRNPA2B1 DCN YIPF5 KIF3B AZI2 JAG1 EFR3B CEBPB ZC3H11A ACOT9 STMN3 NRIP1 ROCK2 HUNK CLCC1 NPFFR1 CNNM2 SLC52A2 ARRDC3 IFNLR1 AKAP5 ZIC2 POU3F3 QSOX2 IFFO1 VCF1 HS3ST1 RASAL2 ELOVL1 USP34 LRCH3 ESYT2 AGPS ACOX1 PIEZO1 STK40 TRAF3 RNF19B XXYLT1 TMEM37 RPL18A ZBTB11 AASDHPPT EEF2K FHIP1B PAQR6 SSR2 SLC30A7 PPP2R2A AIP NLGN3 TMEM164 ACER2 SMURF2 WDR47 ABHD12 ZCCHC14 CSPG5 PPDPF POU4F1 NXPE3 MED31 CLUH CSTF1 PEAR1 NUFIP2 PTPN14 SRP19 MSN NTN1 PLIN3 IFFO2 ZC3H7B INTS7 EMP1 ACVRL1 RBM15B DCDC2 PAK4 MCM6 IQCE MYC SCN1B GTSE1 GPR37L1 NFE2L1 FLT1 IDH1 ILK PRRC2A LRIG1 PEDS1 IPO9 UBE2K SMARCA4 EIF4A1 ARHGAP18 VPS37B RBM39 LHPP ACP6 PDE7A MEF2D RPP40 NOL10 WNT7A TRPM7 TMT1A FYTTD1 HHIP HSPA4 CAPNS1 IFIT3 IGFBP7 IL12B IL4R SLC2A13 GABBR1 PXK SYNGR1 VAMP1 HNRNPL TRRAP PTMS TMEM109 MED17 PNO1 EPG5 SAR1A SPAST MED13L SYNRG OMD RAI1 ARIH1 PPP6R1 ADO CACNG8 PPP2R1B CTSD CNKSR3 PGM2 ARPP19 EIF4G1 CITED2 SLC75A1 MMGT1 PDE4A PPP1CA N4BP2L2 CEP68 DRP2 ZSWIM6 PPIB DFFA NUDT3 OAZ1 CREBRF PTGES RAB10 MDH2 ABCF2 CMPK1 RBM14 CBX5 CRNKL1 CCKBR NUCB1 GTF3C6 FDFT1 PCSK4 POLR3E BAHCC1 FBXL3 MYLIP MDH1 AMBRA1 JUNB SLC41A2 VLDLR CNDP1 TSR3 UBE2Q1 ASB2 PRRC2C KATNAL1 CAMSAP1 PTEN FLCN UROS NRBP2 UBFD1 TGFBR1 PDHB EXOSC3 CDKN3 TCN2 GPR85 UCK1 TMCC3 AMPD3 SPIRE1 IFIH1 TOR1AIP1 SURF6 PIGY SCAMP2 ATP8B1 FAT3 HELZ CGNL1 BRD2 LARP4B MED30 CADM1 SSU72 ELK1 KIF2A GLUL TECPR1 LRRC45 IGF2 RPH3AL TCF23 CARM1 DCBLD2 TNPO3 SFMBT2 PRC1 KLF2 PVR RWDD3 INA LMNB2 NMUR1 NRGN MZT1 POFUT4 FSCN1 RABGEF1 GATA6 TXNDC16 ADCYAP1 PPRC1 ARFGAP2 PTDSS2 MKI67 TMED10 FBXO33 SAMD14 RAB3B DCTN6 RNPC3 STK4 DMXL1 IFNGR2 ARF1 ZC3H15 GPSM1 CD59 PDE3A MEAF6 DENND1B FASN GPR173 EXT1 PRLR LSS AGFG2 PSMD11 VWA8 QSOX1 HSD3B7 CELF1 TUBB2A PAPOLA CITED4 BLOC1S4 ASB1 ADAMTS1 NPEPPS GRK6 RAB36 SH3BP5L AP2M1 SYNE2 HGS PPFIBP1 IDO1 SOD2 MCM5 UTP20 PIP4K2A CSF1 CCDC50 CUL3 AREG OLFML2A PKN2 ABCC3 DESI1 PHAX ATP1B4 FANCA COPZ1 JAZF1 NF2 TBCCD1 EIF2AK1 CIB2 AHNAK PTGIS PURA CCNYL1 PARVB ISCU HOXA5 FST AXIN1 USP15 VWC2 KIFC2 RBAK TBX18 MTR MGAT5 LAMTOR1 SRSF2 PIK3C2A MCM9 MYPN ERBB3 CANX VPS37D SERBP1 ALDOC MTA1 KLHDC7A PSMB2 RABIF HCFC1 GEMIN6 KCNA5 SUDS3 CTDNEP1 RRAGD FOXK2 LRP2BP RAB11FIP5 ERBB2 CCND2 SLC16A10 MYO7B RNASEH2B IL7R ARL2BP CRX CAPZA1 ANKRD10 BCL2L11 ZDBF2 EIF3L TIGD5 PACS1 ATXN1L BCAT2 KCNJ6 TRA2A LYSMD1 SNAP29 SMARCD1 ANKRD40 CFL2 STAU2 PAFAH1B1 AGPAT1 P2RY2 GABPB1 SPC24 CDCA7 ROCK1 CEP57L1 KRT8 HUWE1 TERF2 TSPYL4 BRMS1L KCNB1 SCO1 RFK EID1 CCS SIRAL2 EFEMP2 TRIP11 CISD2 ZSWIM4 RASSF8 KCNH2 PITPNM3 ECM1 NCOA1 CASP8 HIPK1 TMEM64 CAPN10 AFF4 SPN LENG8 KLF13 CENPK NDUFA5 NCAPD2 ALS2CL MKRN2 SOWAHB ATP2B1 CCDC117 SSR1 HAT1 ANAPC7 TET2 PPP1R9B AQP3 KGD4 GPKOW SDE2 CLCN5 SREBF2 ZCCHC3 KCNK6 SMAD1 COPA PFKFB2 DDX5 VCL MDM4 HSPA4L GEMIN2 CDC5L GATA4 RNF170 SEC62 SMIM14 ST3GAL2 NARF OSTM1 FAAH B4GALT1 SLC48A1 TMEM216 COL1A1 ULK1 CDH7 WDR13 SYNE1 XPNPEP2 CHD1 RAB6A CACYBP TSC22D2 ARL10 LSM11 PHC1 CCDC86 MXRA7 SLC39A11 SF3B3 UBE2Z ATP11B BRIX1 ABCF1 KPNA6 RAB11FIP1 SH3GLB2 DMPK PPP6C IRF2 PACSIN1 SYAP1 SLC29A1 CREBZF DDX54 DDX52 PER2 THOC2 CBFB SERPINE2 DCX YIPF2 CEP170B TK1 CASP2 F2 GPR155 SHROOM2 MED28 RANGAP1 COL1A2 MAPK1 OTUD1 ITPKB CACNA1B GRINA KLHL7 NAV2 LRIF1 DSEL CAPN7 UCK2 AGMO TMEM87A CHRDL1 GRSF1 SMIM7 ANO8 MTHFR LRPPRC RPS6KA5 CAMLG PRRC2B MYH14 LIPC HPCAL1 TBPL1 ARHGAP9 MCM3 WDFY1 MRPL34 RAD23A KAZALD1 NPDC1 DGKH PIAS2 MDK PRRT2 AHCTF1 NPR1 KCNK5 MAZ ALDH6A1 EIF4ENIF1 HMGA2 BRI3BP NAT14 SART1 ADM ELOF1 PLXNA1 SZRD1 CCDC93 PROSER2 ASH1L TUBB6 XBP1 HES6 TMEM196 TPD52L2 WNT16 NFIB ENTPD4 TCEA3 MFHAS1 SPEF1 IL2RA KCTD15 MRPL38 STK39 LARP1 PLK1 RIBC1 FGFR4 NFIC TPR MIMS2 CHORDC1 INPP4B ABHD17B DCAF7 TRAPPC10 E2F4 MBD6 SFN HIPK3 SUMO3 MTRF1L HSP90AB1 SHMT1 CDK14 IL1R1 RABL6 PHPT1 LIMD2 ADAR CRISPLD2 HERC2 FAM229B ALG1 SLC36A2 ZDHHC3 GARNL3 RHOBTB3 TIPRL NIPBL CSDE1 NCAPH MCTS1 GOLIM4 SLC35F6 LHFPL3 UNC93B1 FDX1 HSDL2 CDCA2 FASTK ZBTB38 QPRT ZBTB4 ACTG1 EEF2 CDK16 MAPK13 CIC ZSWIM7 PTBP1 AHI1 GRB10 RCN2 TNS4 UBIAD1 UBAP2 SLC25A23 TCEA2 MTAP RCAN3 IFIT1 GMDS PEX3 IFIT2 ESF1 FUT2 CRY2 PSME4 GALNT6 DDX6 RICTOR ZC3H6 ISYNA1 CAMK2A RAB6B CYB561 USP28 CDC25A ATXN1 IRF9 RNF2 WDR74 TMSB4X TRIM41 SERPINB6 PRAF2 MARVELD1 ARHGAP35 PPIL4 HEG1 AURKA OSBP MRPL12 TMEM33 POLR1B MLF2 MATCAP1 ZBTB12 RRP7A TTC33 ANKHD1 STRBP TNFAIP3 OGFOD1 MEX3A AMOTL1 BACE2 ALOX15 SCAMP4 SLC4A1 NGFR CTTN NDUFS8 DCLK1 CLIC4 FEM1A TAF1C ORC1 HOXC4 MICAL3 USP10 MALL SCRN1 JMJD6 SH3BP2 PNRC2 DBNDD1 SBK1 CXCL9 DGKE TSPAN31 MPRIP POLR1G RPL24 OXA1L SURF4 GIGYF1 SOX11 RNPEP EFNA1 SMOX BTF3L4 ETF1 HSPA5 FSTL3 KMT2A CYB5R3 RELN RIOK3 HAP1 OTUD5 NSF SCYL1 RPAIN ABL2 ARSK CRMP1 LARP1B SLC5A2 MRI1 CLK4 DTX2 CCKAR TBXA2R MAPKAPK3 PXDN PPFIA1 OTUD7B EMC8 TCF7L2 SLC41A3 ZXDB WT1 PURG TFAP2B OGDH EXPH5 YPEL5 SLC25A45 MKNK2 HMGB2 SPRY4 MLLT1 PDIA5 GIGYF2 PTGR2 ZFYVE27 NELFA TCEANC2 CYB561D1 SBF1 PABPN1 TXNIP SEC63 SLC47A1 REPS1 NCSTN LAMC2 UBE4B SLC10A7 CRELD1 SLC38A1 RNF222 TIMELESS ABHD15 IGF2BP1 TIMM22 CCAR1 SLC2A3 RNF115 CTSW NINL SUGT1 CISH CLPB SHC3 CDK12 HIVEP1 RABAC1 IWS1 LPAR1 IGLON5 AGTRAP LTBP1 CSNK1D DLG4 COX18 CBX6 RNF125 ZFPM1 IGFBP4 LRP1 TFAP4 SV2C AGO1 SIK2 PIK3R2 FHL2 CRKL MCFD2 MRPS5 CKS2 NONO EGFR SPATA6 PCSK5 NHERF1 OTUB1 REST PSMG1 RNF38 TMEM151A SRFBP1 USP1 ZDHHC6 DNAJC7 POGZ ASXL3 LMBR1 DLG5 PLEKHM3 EGR1 FANCC NELL1 IL2RB TGFBR2 HINT1 WNK1 CBX3 PLCE1 RPL14 ORC4 IQGAP1 GPBP1L1 FXYD1 IYD FGF12 CDC50B WWTR1 ACTR5 PUM1 SORCS2 PLEC CNBP SLX4 UACA MAST3 CIT RAP1GAP2 ATXN7L3B PFAS SLC5A3 AKAP12 ENPP1 IRAK3 DHX36 CHD9 EPB41L1 FAM131B NF1 CNOT12 PLK2 TC2N SOCS7 CREB3L2 RAB34 PLEKHA3 NMNAT1 NEUROD2 GPRC5A MAPK11 URGCP SMTN NOP56 POLDIP2 ODF2L GLP2R CACNG3 ATP1A2 ARHGDIA ALG13 LAPTM5 PLLP SPATA2 LANCL2 BTG2 TMEM168 TADA2B EHBP1 NBL1 MLXIP STEAP4 METTL2B GTPBP2 GALNT3 CEP95 EIF1AD MBD3 APPBP2 ACTB MRPL49 HOMEZ AKT2 MBD4 WDR33 ZNRF2 UBA6 CSPP1 SF1 MAGI3 CCND3 CALML3 RHOD VPS13B HNRNPU TMX4 SOX6 TMEM101 TMEM50A SNAPC1 TRIM39 RFC2 FBXO31 FOXK1 PEG10 U2SURP FN3K ABHD5 TJP3 BRWD1 CDKN1A SLC25A11 SMC3 ECE1 ATN1 POGK HNRNPA3 NKIRAS2 BTAF1 NUP153 FMR1 NLRC5 RPL27A ADAMTS5 CHMP3 DYNLL2 FGF2 HECTD1 LAPTM4A PPP1R15B PTRH2 MBOAT1 USP46 SLC17A5 CNKSR2 TMEM144 XRN1 CD38 PAK1 BCL11B RPL23A GALK2 CDH1 CPNE5 SLC35F5 SECISBP2 GTF3C2 DYNLT3 PARP11 PFKP SERPINH1 CTPS2 RUNX1T1 JAK2 PDZD4 DYNC1LI2 TPM3 GABRB1 METTL6 DAP3 SDHAF2 SLC14A1 EIF2AK2 SLC27A1 USP42 SNAP23 COLGALT1 TANGO2 AVL9 FUBP1 RAI14 FARP1 COX5B RBM25 RHBDD1 MFSD1 RAB7A POMC DPF3 ARGLU1 GDE1 VOPP1 LAMB1 ZBTB34 FOXP1 WDR3 RAPGEF1 STK38 AP1S3 TRMT5 ABL1 DUSP1 MYOCD SACK1H NDUFB11 ARPC5 TMEM127 HOXA3 PPIC PPFIA3 LAMC1 SMAD9 ABHD2 NPLOC4 PCM1 DUSP7 SHISA9 MDM2 SFT2D2 ST3GAL1 POLR2D YWHAB CPNE8 LIMA1 CHTF18 CD47 PLCD1 GP2 ATL3 EPHA2 TMEM184C NLN SDCCAG8 ANKRA2 EFHC1 TSHZ2 BAK1 RASSF9 DDX21 CD180 SAPCD1 SLC25A42 IGF1R UBQLN1 TES ERC1 RBM26 HRH4 TGFBR3 TASP1 CSNK1A1 SEMA3F RALGAPB ZFP36L1 TEX261 NXN PTPN13 EEIG2 PRRG4 VASP RTTN TMED7 ELN ATP6V0E1 UBE2B CPLX1 TIMM13 APBB2 CDRT4 PELI1 MTMR10 VPS41 SDK2 CLIP2 WRNIP1 AR STRN EFCAB14 MCM4 BCL2L15 PRMT3 SLC25A17 FZD2 SYT7 CDK2 PUS3 THY1 RIF1 MTHFD2 UBXN2A FREM2 AREL1 UBL5 CERS1 PAK3 KDM6B NRARP IRAK2 ABCC6 SLC35A4 HNRNPF OGFRL1 DNAJC24 ITPA ENPP5 NDUFS2 SCAF1 CDKAL1 CNNM3 NIPSNAP1 DHTKD1 KCMF1 SMTNL2 LAMC3 MAFK BSG PISD RAB15 VMP1 E2F8 SH3RF1 NISCH RCBTB1 KLHL15 PDPN MTMR7 TSPAN3 TRPC3 SCD ACBD5 FGFR1 FBXW8 HOXB13 FBXW2 DDX18 DAG1 TMEM43 AK2 MRPL17 TRAPPC1 BCAP31 BMAL2 TMOD2 MPPE1 TRIM65 NMT2 MAPK8 GSTCD ARHGAP11A MED1 TMEM186 ATP6V1B1 TET3 TTL RAD23B PDK4 TESK2 MOB3A MXD3 DDX50 CHMP1B ATF6 NAB2 APPL2 INTS5 SLC2A4 DDIT4 MPZL2 LMTK1 FAM117B RBL1 GNB1L MAML1 B3GALT5 SCARF2 CENPM ANKRD13C PRR15 ZFHX3 FGD6 SLC29A3 OLA1 DPYSL2 NHLRC2 AMD1 TAF4 MB21D2 CYP20A1 DOK3 CLASRP PMP22 SLFN5 ACACA WDR12 ERGIC1 ST7 EXOC3 FOXP2 GADD45A PELP1 PEX19 ATXN3 CCDC137 LNPEP ZEB2 RAB5B MMAA HSD17B13 PLXNB1 HIF1A NDRG4 ATP2A3 CNOT11 APOB INO80B AKAP13 AKAP11 MORN4 RAB11FIP4 NOA1 YKT6 PRKCD NKAIN1 NOL9 FBLN5 PLA2G5 EIF4EBP1 GPR161 EIF3B TBC1D22B BATF2 DCUN1D1 ARHGEF7 PRX BOD1L1 ESCO2 HYOU1 PTPN2 EPHA3 TTPAL CLIP1 TAF1D SNX19 KLHL29 CCNF SUGP2 GDI1 MRPS31 NDNF ZFYVE26 PRKCI HIC2 REEP4 ABHD13 POFUT2 KCTD2 KDM2A RPS16 COX14 RFX2 AKT1 SENP2 KLHDC8A COPS6 OMA1 IGSF11 CFDP1 MEX3C VAPB PRDM5 PNPLA6 RABGAP1L TMEM51 LCP1 TTC3 OTUD4 RNGTT KLF7 G6PD ANKRD42 CORO7 FBXO3 RPA2 TAF13 CDCP1 POU2F1 VEGFC SND1 UBE2G2 NFASC BBX GIPC1 SPIC EN2 TBC1D25 MCAM BLOC1S6 DMWD ILF2 HBP1 SDC3 MYCBP2 NME4 PKD1 EIF3A FNBP1 LYN POLR2A FOSB VEGFB NELL2 E2F6 ETV6 VPS13C LMO7 MSX2 PRP4K AMFR PTCD3 TGFB1 IRF2BPL NCOR2 RBM42 CCNA2 LRP5 SYT15 STAT2 HEXA GZMM ME2 STARD3 CNDP2 TMEM245 HOXB7 PIN1 COL18A1 MICAL2 DLGAP3 UBL4A DLGAP4 PEX26 MTRF1 KMT2D NDUFAF5 SS18L1 SRCAP EXOC5 EPN1 MAPRE1 SPTBN1 HTT PALM2AKAP2 PYGL MBTPS1 FNDC3B GPM6A SLC1A5 GNG13 UBN1 CFLAR CAMK2N1 PKNOX2 CLDN18 EIF4EBP3 RNF40 ZSWIM1 GUCY1A2 AKAP10 PSAP MTFMT NAA10 BACH1 YWHAE STIL LRFN1 TSPYL1 SCN1A RNF216 ATP7A RNF157 ASPM GRB2 ITPR1
Column: 12031_2021_1911_MOESM9_ESM.xlsx-mi-m-mRNA
Caption: miRNAs and 305 mRNAs showing negative correlation coefficient lower than − 0.8 (Supplementary File **S6**)  Supplementary file9 (XLSX 133 KB)

Genes (245): SLC10A7 POLR2D ST3GAL5 KIFC2 STXBP2 DCX TP53 MRPL34 ZFP36L1 MLF2 NTN1 SDK2 GGCX CBX5 CBX2 SRF SLC25A3 GATA6 MBD6 SLC41A2 CLPB EPB41L1 ZKSCAN3 BLOC1S6 CHDH TMEM33 RAF1 PRAF2 RARA CEP57L1 CCNG1 CISH ATXN3 CD38 LARP1 SRPX2 ACBD5 PABPC1 THY1 RHOD BLCAP IGF1 PFN1 MARVELD1 GRB2 PLK2 MAPK8 TMT1A MXRA7 SHMT1 GTSE1 ZKSCAN1 ZFAND6 EFNB1 PALM2AKAP2 ITPR3 DCAF7 MBD3 RSRC2 DYRK1A NLGN2 ASCL2 PIEZO1 DUSP1 DYRK2 PKNOX2 GTPBP2 E2F6 LNPEP FSCN1 LRRC20 TEX261 G3BP1 SF3B3 GPR161 GTF3C1 AK3 NF2 FAM135A POLDIP2 HNRNPU ZFYVE27 CKS2 RSBN1 BTAF1 FLCN PPIB NPLOC4 TXNRD3 STAG2 ANKRA2 ACP6 PI4K2A AMPH NRF1 CMIP GADD45A S1PR2 CERS1 PKD1 TSLIG3A TNRC6B CDK16 ZBTB7A SURF4 CACNA1B ZFYVE16 FLT1 CCDC90B FKBP9 PLAGL2 PSAP SLC1A2 TSPAN31 GNS TGFB1 PRX BSG GSN IFIT2 MED1 SCAMP3 STIL GABBR1 EN2 SFN MIDEAS MARK4 NCEH1 UNC93B1 CRY2 MAGI3 UBE4B ARGLU1 MOB3A ADARB1 CNNM3 WDR6 MSN AKAP1 RAB10 ZBTB47 FBLN5 NUP210 UBE2S RPP14 CTBP1 GRSF1 SCN1B EGR1 NR2F2 TRAF3 PITPNM3 RPL3L OTUB1 TIFA BTF3L4 B4GALT5 ZBTB4 PPFIA4 SPC24 UTP20 DYNLL2 EIF4A3 AHCTF1 VGLL4 LPCAT3 OXA1L ISCU HOOK3 INO80B SCAF4 SDHAF2 PDE3A APPBP2 MRPL39 LPAR1 ITM2C XRN1 ATP2A3 RAPH1 HOXC4 LRPAP1 MRPL17 PIGP CHTF8 PTPN14 CRISPLD2 COL7A1 SLC14A1 SLC33A2 PLCD1 YIPF4 MAPK13 UBAP2 MRPL49 ADCYAP1 RNF4 CDC50B CCSER2 NFASC DUSP6 RAB5C DMPK TAF4 PRDM12 MAFG FBXL20 SCYL1 ACACB LSM4 TARDBP ARHGDIA MYCBP LETM1 RPS16 DNLZ SOX4 TPM3 TTC3 OSBP BACE2 SPPL2A OTUD7B HTT CBX3 TRAPPC1 ITGB1 SHOC2 GTF3C6 SDC4 TUBB2A TRIP12 CD9 NDUFS2 RPL23A CD59 ZCCHC3 SETD1B RGS19 JUN NASP PSMD11 PER2 MEX3C
Column: 12031_2021_1911_MOESM9_ESM.xlsx-mi-m-111_metabolic_genes
Caption: miRNAs and 305 mRNAs showing negative correlation coefficient lower than − 0.8 (Supplementary File **S6**)  Supplementary file9 (XLSX 133 KB)

Genes (59): GPER1 CHRM3 PTGFR F2R ADRA1D P2RY6 CCR5 GRP HCRTR1 ANXA1 HTR5A OPRD1 AVPR1B PMCH PTAFR CX3CL1 AVPR1A OPRL1 ACKR3 F2 LPAR3 P2RY2 CXCR3 TACR1 SST SSTR2 CNR1 S1PR5 GRM8 TAC1 DRD2 OXT MCHR1 OPRK1 PNOC CCKBR S1PR1 APLN GNRHR S1PR2 C3 HTR2A P2RY12 PTGER3 SSTR3 TACR3 CXCL2 HCRTR2 OPRM1 NTSR2 HRH3 C5AR1 NPFFR1 CXCR2 GABBR1 EDN1 NPY4R CASR TRH
Column: 12031_2021_1911_MOESM14_ESM.xlsx-dgidb_export_79hubgenes-search_term
Caption: (100 drugs), OPRK1 (89 drugs), AGTR1 (49 drugs), and ADRA1D (47 drugs) (Supplementary File **S11**)  Supplementary file14 (XLSX 73 KB)

Genes (60): TACR1 CXCR3 APLN DRD2 C3 CCR5 AVPR1A SST MCHR1 GABBR1 HCRTR1 SSTR2 GRP PTAFR CNR1 GRM8 OPRD1 CCKBR AVPR1B HTR5A HTR2A F2R CHRM3 LPAR3 ADRA1D NTSR2 CX3CL1 AGTR1 GNRHR F2 EDN1 TAC1 C5AR1 CXCL2 S1PR1 CXCR2 ANXA1 ACKR3 GPER1 PMCH HRH3 HCRTR2 P2RY2 OPRM1 P2RY12 NPY4R PNOC NPFFR1 OXT S1PR5 P2RY6 PTGER3 OPRL1 OPRK1 PTGFR CASR SSTR3 TACR3 TRH S1PR2
Column: 12031_2021_1911_MOESM14_ESM.xlsx-dgidb_export_79hubgenes-match_term; 12031_2021_1911_MOESM14_ESM.xlsx-dgidb_export_79hubgenes-gene
Caption: (100 drugs), OPRK1 (89 drugs), AGTR1 (49 drugs), and ADRA1D (47 drugs) (Supplementary File **S11**)  Supplementary file14 (XLSX 73 KB)

Genes (496): DLG5 SCN11A TLE3 ATRX FUT2 TGFBR1 COL1A2 SOAT1 IMPDH2 PIN1 ITPR1 ERBB2 ATP7A SOD2 CSNK1D CCKBR SERPINB2 TOP2A HTT MAPK8 ARID5B FST PLK1 ADCYAP1 EIF2AK1 LAMC2 PARP1 SLC47A1 SIK2 CDK16 CDK12 ACACB SRPRB MMAA IL4R DCLK1 PAK3 PSMB4 PURA POLR2A KIF6 KCNH2 EIF4A1 EGFR SRP19 IDS EEF2K GATA4 DCN BRD4 CYP27B1 CBX5 MAT2A CBLC FOSL1 SUMO1 ADAMTS1 SLC15A1 XBP1 MKI67 PSMB2 FAAH RPL14 CCS MLLT3 UCP2 EIF4G1 SLC12A5 DUSP1 NEK3 CSNK1E GRIN2B RALBP1 CANX PHB2 RFK MDH1 EPHB4 SLC36A2 PTAFR DDRGK1 IDE B4GALNT1 PTEN SCD IRAK3 IL1R1 EPHA3 PYGL WEE1 HINT1 NDUFA5 MYLIP CALM1 DPYSL2 GNAQ CYB5R3 ATP1B3 AVPR1A FDX1 IGF1R LYN STK38 NF1 PRKCD PRKCI SLC2A3 FGF2 TUBB6 CMPK1 CFLAR DDX5 KMT2A EIF3A NF2 PPP1CA TEAD1 GABRB3 FHL2 CRISPLD2 STK11 HERC2 PDE7A PEBP1 ULK1 C3 TET2 AGXT2 PLK2 CROT ABCC3 IDH1 IGF2 NPEPPS CISH HEXA GABBR1 PI4K2A NKX6-1 SMAD2 PDE4A CD3E FANCA PLIN3 FOLR1 BAZ2B PPP3CA HIF1A HCN2 IL12B TGFB1 CREB1 POMC MINK1 SF3A2 ADO S1PR3 PEAR1 KHSRP OGDH SRSF4 CD38 SCN1A ARID1A GLRB TK1 HDC YWHAE ABL2 FLNA P4HB IL2RA MAPK11 BIRC5 IDO1 CORO7 TP53 DYRK1A GSTM3 CSK CYCS ITGB1 SV2C CDC5L UMPS PIK3C2A PDYN RPS6KA3 RAD52 VIM TNFAIP3 CCKAR GLUL PDF CLK4 KCNB1 TGFBR3 CDK9 CBL PAK4 WNK1 SCO1 KCNJ11 ARHGAP12 VPS37A GADD45A ITPA SLK HSP90AB1 IL2RB STXBP2 SLC9A1 TUBB4B CTSD HNRNPK CLK1 DLG4 NFKBIA NDUFS8 GJC1 TAOK1 PRKDC UGCG PAPOLA GNA11 AREG CACNA1B ICMT PLA2G4A PTGES FRK NEK4 JAG1 ACACA JUND KCNK5 FANCC EIF4EBP1 NISCH KMT2D ARF1 SDF4 PDCD4 TBXA2R TAOK2 GABRR2 ENPP1 AKT1 CBS IFNGR2 A2M SRC IQGAP1 PKN2 RRP7A SLC2A1 ATP1A2 FGFR1 HNRNPA2B1 PRKD3 PIK3R2 ACTB SFPQ SH2B1 SORCS2 APOB RPL23A PRLR PAK1 CBFB MLH1 POLR3G GUCY1A2 PDPK1 P2RY2 FUS SREBF1 KRT8 EPHA2 SLC29A3 PLCE1 MYLK CALR LAMC3 ME3 ETV6 ACTG1 CACNG7 TSPYL1 PTGIS TGFBR2 F2 NCOR2 G6PD RIOK3 ROCK2 SLC5A2 HSP90B1 ODC1 MKNK2 SEMA3C TRPC3 STK17B SLC1A5 MYLK3 IL1A STK39 POLR1G VEGFC RABGAP1L TAB1 CAPN10 S1PR2 PSMD11 DUSP6 APOC3 AKAP13 TPM3 CAPN1 NGFR CCND3 CAMLG JUNB MYC RRP1B FGFR4 SLC4A1 COL18A1 BRD2 CDKN1A PMP22 STK4 BCOR WT1 PHEX UBE2N NPR1 SRSF1 FKBP5 IL7R HSPA4 SHMT1 YWHAB QPRT CCND2 BDKRB2 MAPK1 PRP4K PSME4 SP1 AURKA TARDBP CTSA NDUFB11 PDE3A NFIB FDFT1 EMP1 CEP68 PSMD7 PARP2 AMD1 KCNA5 GLP2R ATP6V1A CIT KCNJ6 BCL2L2 CHD4 SMARCA4 MAFK FLCN ALOX15 UGDH APAF1 PRRC2A GGCX HRH4 HNRNPL CHD1 SLC29A1 CTPS1 SF1 CAMK2A RACGAP1 NEUROD1 NUCB2 LRP1 CACNG3 MDM2 SLC7A11 NCOA1 MAP3K3 NPY4R VEGFB KMT2E MAPK13 SLC19A1 TMEM167A TNRC6A BACH1 STAG2 NTSR1 SLC5A6 STX4 USP1 SFN SBK1 CDK2 GABRB1 ITGA5 STIP1 HM13 PTGR2 CALU ABL1 MDH2 RYR3 EIF2AK2 NEK9 SERPINA1 ABCC6 MTR LAMB1 SLC7A5 GAPDH BCL2L11 PDCD6 CDH1 COL1A1 IFNAR2 SLC9A3 GPRC5A HSPA5 KCNK6 PIM3 ANPEP MARK4 MAT1A SCN1B ATP2B1 CRMP1 MDM4 TCF7L2 PDK4 LIPC GLCCI1 RARA HIPK3 PNP EEF2 SLC22A3 F2RL1 PGRMC1 ABHD12 SPTBN1 S100A4 ADM GABRE FLT1 APOA5 DMD KCNC2 AR JAK2 ERBB3 NDUFA7 GNAS CSNK1A1 JUN PFN1 FASN SLC52A2 NDUFS2 CCNA2 ISYNA1 UBE2D1 GSN TSHZ2 SLC6A5 OASL ESYT2 CFH TSC22D3 VASP GATM AKT2 RAF1 SLC2A4 OXTR PSMC4 TUBB2A STAT3 MTHFR XRCC5 ROCK1
Column: 12031_2021_1911_MOESM13_ESM.xlsx-Supplementary_Table1-search_term; 12031_2021_1911_MOESM13_ESM.xlsx-Supplementary_Table1-match_term; 12031_2021_1911_MOESM13_ESM.xlsx-Supplementary_Table1-gene; 12031_2021_1911_MOESM13_ESM.xlsx-Genes-number_of_targeting_drugs-Gene
Caption: drug prediction via the DGIdb database, and the results were presented in Supplementary File **S10**  Supplementary file13 (XLSX 196 KB)

Paper: PMC8476070
